Paper: PMC7462847
Gene lists read by software from the paper's tables and supplementary files (Rummagene). Names were converted to human gene symbols, whatever the organism studied; row order is not kept.

Column: 41467_2020_18341_MOESM2_ESM.csv--gene_name
Caption: Supplementary Data 20
Genes (2300): AADAC AAK1 AASDHPPT AATF ABCA3 ABCA9 ABCC1 ABCC11 ABCC6 ABCG1 ABHD12 ABTB3 ACAA2 ACAD10 ACAD9 ACADS ACAP2 ACBD5 ACHE ACKR3 ACOT1 ACOT12 ACOT2 ACOT9 ACOX1 ACOX2 ACP5 ACP6 ACSF3 ACSL5 ACSM1 ACSM2A ACSM2B ACSM3 ACSM5 ACTG1 ACTL10 ACTR10 ACTR5 ACTR8 ACY3 ACYP2 ADA2 ADAM15 ADAR ADAT1 ADAT2 ADCY10 ADD3 ADGRD1 ADGRG2 ADGRG3 ADGRG6 ADGRG7 ADGRL2 ADGRV1 ADH1B ADH5 ADI1 ADORA2B ADRA1B ADSL AEN AFDN AFG2B AFP AGAP4 AGAP9 AGBL3 AGER AGMO AGTR1 AGXT2 AHI1 AIFM3 AIG1 AKAIN1 AKAP12 AKAP3 AKAP9 AKR1B10 AKR1C8 AKR7A2 ALAD ALDH18A1 ALDH1A3 ALDH2 ALDH5A1 ALDH6A1 ALDH8A1 ALDH9A1 ALDOA ALPK3 AMFR AMH AMIGO1 AMN AMT AMZ2 ANAPC4 ANAPC7 ANGEL2 ANGPT1 ANGPTL3 ANKRD33 ANKRD65 ANO1 ANO5 ANO9 ANPEP ANXA10 ANXA11 ANXA13 ANXA2 ANXA3 ANXA9 AOAH AOC1 AP1AR AP1G1 AP1M1 AP2B1 AP2S1 AP3D1 AP3M2 AP3S2 AP4S1 AP5Z1 APIP APLN APOBR APOL5 APPBP2 APTX ARF1 ARFIP1 ARG2 ARHGAP10 ARHGAP15 ARHGAP33 ARHGAP42 ARHGEF19 ARHGEF2 ARHGEF26 ARHGEF28 ARHGEF35 ARHGEF37 ARHGEF39 ARID1A ARIH2 ARL16 ARL2BP ARL8A ARMC10 ARMC9 ARPC2 ARPP21 ARSA ARSB ARSD ARSL ASAH2B ASAP1 ASB4 ASB9 ASIC3 ASMTL ASNS ASPN ASPSCR1 ASXL1 ATAD1 ATAD3A ATAD3B ATAD3C ATG10 ATG4C ATOH7 ATOSA ATP13A1 ATP23 ATP5ME ATP5PD ATP6V1D ATP6V1F ATP6V1G1 ATPSCKMT ATRN ATRX ATXN10 ATXN7L1 ATXN7L2 AURKC B3GALT6 B3GAT1 B3GAT3 BAIAP3 BBOX1 BBS2 BCDIN3D BCKDHA BCKDHB BCLAF3 BCO2 BEAN1 BEX1 BEX5 BHLHE40 BHMT BIRC5 BLOC1S2 BMP1 BMP8B BMPR2 BNIP1 BOLA2 BORCS7 BRCA1 BRD3OS BRD9 BRI3 BRMS1 BSCL2 BSN BSPRY BTD BTN3A2 BTNL9 BUB3 C11orf21 C12orf76 C14orf180 C16orf95 C19orf12 C1GALT1 C1QL3 C1QTNF3 C1QTNF4 C1S C1orf115 C1orf174 C1orf21 C1orf53 C1orf54 C22orf23 C2CD4B C2CD4C C2orf69 C2orf81 C4A C4BPA C4orf33 C6orf141 C6orf62 C9orf152 C9orf43 CA5B CALCA CALD1 CAMKK1 CAMKMT CAMSAP1 CAPN5 CAPN8 CAPRIN1 CAPS CAPZA1 CARD10 CARM1 CARS2 CASP7 CASP9 CAT CATSPER2 CATSPERE CATSPERG CBLN1 CBS CBX2 CBX7 CCDC102B CCDC122 CCDC134 CCDC137 CCDC15 CCDC152 CCDC163 CCDC25 CCDC32 CCDC40 CCDC7 CCDC78 CCDC82 CCL15 CCL16 CCL21 CCNE1 CCNG1 CCNO CCR2 CCR5 CCS CCT7 CCZ1 CCZ1B CD151 CD177 CD1C CD2 CD200R1 CD22 CD276 CD2BP2 CD300C CD300E CD44 CD5L CD63 CD99 CDC123 CDC14A CDC25A CDC42 CDH11 CDH15 CDH5 CDHR3 CDK11A CDK16 CDK17 CDK20 CDKN3 CDRT4 CDV3 CEACAM19 CEACAM21 CEBPD CECR2 CELSR2 CEND1 CENPB CENPL CENPQ CEP15 CEP192 CEP57 CEP68 CEP85L CERS2 CERS4 CFAP157 CFAP298 CFAP410 CFAP74 CFAP91 CFDP1 CFHR1 CFHR2 CFHR3 CFHR4 CFHR5 CFL1 CFL2 CHD1 CHDH CHEK2 CHFR CHI3L1 CHIC1 CHML CHMP2A CHMP4C CHRNA4 CHRNB1 CHST12 CHST15 CHURC1 CIB1 CIB2 CIC CIMIP2A CKAP2 CLDN16 CLDN7 CLDN9 CLEC12A CLEC4F CLEC5A CLGN CLHC1 CLIC6 CLIP3 CLP1 CLYBL CMIP CMTM8 CMTR2 CNGA1 CNIH4 CNKSR1 CNKSR2 CNKSR3 CNN2 CNP CNTLN COG4 COL18A1 COL26A1 COL4A2 COL4A5 COL5A2 COL7A1 COLEC10 COLGALT1 COMMD9 COPS9 COPZ2 COQ10A COQ10B COQ5 CORO1C CORT COX11 COX19 COX4I2 COX7A2L CPB2 CPLANE2 CPM CPN1 CPNE1 CPNE3 CPQ CPSF1 CPXM1 CPXM2 CRAT CREB5 CREBRF CRELD1 CRLF3 CRLS1 CRMP1 CROCC CROT CRYBB3 CRYL1 CSDC2 CSNK1E CSNK2B CTBS CTDP1 CTDSP2 CTNNA1 CTNNA3 CTPS2 CTSH CTSO CTSS CTSW CTTNBP2 CTU1 CUEDC1 CUX2 CWC22 CWF19L1 CX3CR1 CXCL2 CXorf38 CYB561D1 CYB561D2 CYB5D2 CYB5R2 CYP1A1 CYP27B1 CYP2C18 CYP2C19 CYP2D6 CYP2D7 CYP2J2 CYP39A1 CYP3A4 CYP4F12 CYP4F2 CYSTM1 CYTH4 D2HGDH DACT2 DAGLB DAO DAP DBF4B DBH DBI DBNDD2 DCDC1 DCLRE1A DCTN5 DCTN6 DCUN1D4 DCXR DDAH1 DDB1 DDC DDHD1 DDI2 DDO DDR1 DDT DDTL DDX11 DDX27 DDX31 DDX49 DDX54 DDX55 DDX60L DECR2 DEFA3 DENND2D DENND4B DENND5A DEPTOR DESI2 DFFA DGAT1 DGKZ DHRS1 DHRS11 DHRS2 DHRS4 DHRS4L2 DHRS7 DHTKD1 DHX15 DLG2 DLG5 DMAC2 DMKN DMTN DMWD DNA2 DNAAF1 DNAAF3 DNAAF5 DNAH11 DNAH6 DNAJC13 DNAJC15 DNAJC16 DNAJC28 DNAJC5 DNLZ DNM1 DNTTIP1 DOC2A DOCK10 DOCK2 DOHH DOP1B DPP3 DPP7 DPP9 DPYS DPYSL4 DRAM2 DRC3 DRC4 DRC8 DRD1 DRICH1 DSCC1 DSG2 DTD1 DUS3L DUSP18 DUSP23 DUSP8 DUSP9 DYNC2I1 DYNLT3 DYSF EBF3 ECM2 EDA2R EDF1 EEF1AKMT3 EEF1D EEF1G EEF2 EFCAB12 EFCAB13 EFHD1 EFHD2 EGLN2 EGLN3 EI24 EIF1AX EIF2S2 EIF2S3 EIF3I EIF4A1 EIF6 ELFN1 ELK3 ELL ELOB ELOVL1 ELOVL2 EMC1 EMC9 EMD EMID1 EML2 ENAH ENDOG ENHO ENO1 ENPEP ENPP3 ENPP7 ENTPD5 ENTPD8 EPB41L3 EPB41L4A EPB41L5 EPHB1 EPHX2 EPPK1 EPS15 EPSTI1 ERAP1 ERAP2 ERGIC1 ERP44 ESCO1 ESPL1 ESR1 ETFBKMT ETFDH ETFRF1 ETHE1 ETV2 ETV5 ETV7 EVA1C EVC EVC2 EVPLL EXD3 EXOC3L2 EXOC3L4 EXOC5 EXOSC6 EYA2 EZR F12 F13B F2RL1 F7 F8A1 F9 FAAH FAAP100 FAAP24 FABP1 FADS6 FAHD1 FAHD2A FAM111B FAM120B FAM131C FAM153A FAM161B FAM162B FAM163B FAM169A FAM184A FAM185A FAM228B FAM229B FAM3A FAM43A FAM47E FAM78A FAM86B1 FANCA FANCD2 FAR1 FAU FBL FBLL1 FBP2 FBXL14 FBXL2 FBXO17 FBXO21 FBXO27 FBXW8 FCGBP FCGR2C FCGRT FCN1 FCRLB FDXR FGF13 FGF19 FHL2 FIGN FIGNL1 FKBP14 FKBP3 FLII FLVCR1 FLYWCH1 FLYWCH2 FMNL3 FMO1 FMO5 FN3KRP FNBP4 FNDC4 FOLR3 FOSL1 FOXP2 FOXRED1 FPR1 FPR2 FRAT1 FSD1 FSD1L FSD2 FSTL3 FTCDNL1 FUBP3 FUT3 FUT7 FXN FYRD1 FZD4 G0S2 G3BP2 G6PD GAB1 GABRP GADD45G GAL3ST2 GAL3ST4 GALC GALK1 GALM GALNT3 GALNT6 GALP GALR3 GAREM1 GART GAS2 GAS6 GASK1A GBA3 GBP3 GBP7 GCAT GCDH GCHFR GDF7 GEMIN2 GEMIN8 GEN1 GFM1 GFRA1 GFRA2 GGT1 GGT6 GIMAP2 GINS4 GK GLB1L2 GLCCI1 GLIPR1L2 GLMP GLS2 GLT1D1 GLYCTK GMDS GNAI2 GNAL GNAO1 GNE GNG10 GNMT GNPDA2 GNPNAT1 GOLGA6L4 GOLGA8A GOLGA8B GOLIM4 GOLM1 GOSR2 GPD1 GPD2 GPR108 GPR143 GPR17 GPR176 GPR180 GPR37 GPR4 GPR75-ASB3 GPR88 GPX2 GPX7 GRAMD1C GRAMD2B GRAMD4 GREM1 GRK5 GRPEL1 GRTP1 GSAP GSDMB GSDMD GSTA2 GSTM1 GSTM2 GSTM3 GSTM4 GSTM5 GSTO1 GSTO2 GSTT1 GSTT2 GSTT2B GSTZ1 GTF2H1 GTF2H2 GTF2IRD2 GTF2IRD2B GTF3C1 GTPBP2 GUCA1B GYG2 H2AJ H2AZ1 H3-3A H4C8 HAAO HABP2 HAL HAO1 HAPLN4 HBA2 HBB HBD HCFC1 HCN3 HDHD3 HDHD5 HEATR3 HEATR4 HEBP1 HECTD3 HELLS HEMK1 HFE HGH1 HIBADH HIBCH HIKESHI HIRA HIRIP3 HIVEP3 HJURP HJV HLA-A HLA-C HLA-DMA HLA-DOB HLA-DQA2 HLA-DQB1 HLA-DQB2 HLA-DRB5 HLA-F HM13 HMBS HMCN2 HMGN1 HMGN4 HNRNPA1 HNRNPAB HNRNPUL2 HOGA1 HOMER2 HPR HPSE HPX HRAS HSBP1 HSCB HSD17B10 HSD17B12 HSD17B13 HSD17B4 HSD17B6 HSDL2 HSF4 HSPA12A HSPA12B HSPA2 HUNK HYAL2 HYCC1 IARS2 ICA1 ICAM2 ICAM3 ICMT IDH1 IFFO2 IFI30 IFNGR1 IFRD1 IFT25 IGBP1 IGF2 IGHMBP2 IGSF23 IL13RA2 IL17RA IL1B IL1RAP IL20RB IL27 IMP4 INF2 INKA2 INPP1 INTS4 INTS5 INTS9 INVS IP6K1 IRF5 ISG20 ISOC2 ITCH ITGAD ITGAE ITGAM ITGB3BP ITGB7 ITM2B ITPA ITPKA IVD JAK1 JAK2 JAZF1 JMJD1C JMJD6 KALRN KANSL1 KANSL2 KANSL3 KBTBD8 KCNAB3 KCNB1 KCNJ16 KCNS3 KCTD15 KDM1B KDM5C KDM6A KIAA1549 KIDINS220 KIF17 KIF3A KIF4A KLB KLC1 KLF4 KLHDC2 KLHDC4 KLHL29 KLHL5 KNG1 KNOP1 KNSTRN KPNA7 KRABD3 KRABD4 KRT222 KXD1 L3MBTL3 LAMA5 LAMC3 LAMTOR5 LAP3 LAPTM4B LARGE2 LARS1 LCAT LCLAT1 LCMT1 LDAH LDHC LDLRAD4 LECT2 LEFTY1 LGALS9C LGI4 LGR4 LHFPL2 LHX2 LIAT1 LIMA1 LIME1 LIMK1 LINGO4 LIPC LIPT1 LIPT2 LITAF LMF1 LMNB2 LMTK1 LOC102724971 LOX LPA LPCAT3 LRATD1 LRGUK LRMDA LRP11 LRP12 LRRC23 LRRC3 LRRC37A2 LRRC39 LRRC40 LRRC57 LRRC61 LRRC8A LRRK2 LSG1 LSM2 LSM7 LTBP1 LTBP3 LTBP4 LUM LURAP1 LUZP1 LY75 LYAR LYG1 LYNX1 LYRM4 LYSMD4 LYZ LZIC M6PR MAB21L4 MAEA MAF MAGIX MAN1C1 MAN2C1 MANEA MAOB MAP1LC3A MAP1LC3B MAP2 MAP3K1 MAP3K9 MAPK12 MAPK1IP1L MAPK9 MAPRE2 MARCHF1 MASP2 MAST1 MASTL MAT2A MATCAP1 MBD3 MBD4 MBL2 MBLAC1 MBLAC2 MBNL3 MBOAT1 MBTD1 MCCC1 MCCC2 MCF2L MCM9 MDFI MDGA1 MDH1B MDN1 ME3 MED10 MED16 MED19 MED24 MED28 MEI1 MEIS1 MEIS3 MEMO1 MEN1 MESD MESP1 METAP1D METRN METTL1 METTL18 METTL27 METTL9 MFNG MFSD12 MGST3 MIA2 MIB1 MICA MICALL1 MICB MICOS10 MIER1 MIF MISFA MKI67 MLIP MLXIPL MMAB MMGT1 MMP11 MMP23B MMRN2 MMUT MNS1 MOCS1 MOCS3 MOGS MOSPD2 MPC2 MPHOSPH6 MPP1 MPP7 MPPE1 MPV17 MPZL1 MRC1 MRE11 MRFAP1L1 MRI1 MRM2 MRM3 MROH2B MROH6 MRPL14 MRPL20 MRPL36 MRPL41 MRPL9 MRPS12 MRPS7 MRTFA MS4A14 MSANTD3 MSH3 MSL2 MSRA MST1R MTARC2 MTCH1 MTFR1L MTG2 MTHFD1 MTMR11 MTMR3 MTNAP1 MTO1 MTRES1 MTRF1L MTTP MTUS2 MUC1 MUC13 MUC20 MUC3A MVB12A MVB12B MVP MXRA7 MYBBP1A MYCN MYH1 MYH7B MYLK4 MYO5A MYO5C MYOM2 MYRF MZT2A N4BP2L1 NAAA NAALADL2 NAGPA NAPEPLD NAPG NAT10 NAV2 NBAS NBPF12 NBPF14 NBPF15 NBPF3 NBPF9 NCAPH NCEH1 NCF2 NCKIPSD NCOA1 NCOR1 NDE1 NDFIP1 NDUFA10 NDUFAB1 NDUFB11 NDUFS5 NECAP2 NECTIN2 NEIL2 NEK10 NEK11 NELFCD NEMP1 NEMP2 NES NEURL4 NFE2L3 NFKBIB NFKBIZ NHERF1 NHERF2 NHLRC3 NHP2 NICN1 NIPAL1 NIPSNAP1 NLRP11 NLRP3 NME1-NME2 NME4 NMNAT3 NMRAL1 NMRK1 NNT NOD2 NOMO3 NOP10 NOP2 NOP56 NOS3 NPBWR1 NPHP4 NPIPA1 NPIPA2 NPIPA5 NPIPB15 NPM2 NPM3 NPR2 NPTXR NQO2 NR1I2 NR2C1 NR2C2AP NRDE2 NRXN2 NSA2 NSUN2 NSUN5 NT5C3B NT5DC2 NT5DC3 NT5E NTMT1 NTPCR NTSR1 NUCKS1 NUDCD2 NUDCD3 NUDT12 NUDT13 NUDT18 NUDT19 NUDT2 NUDT8 NUGGC NUP188 NUP210 NUP35 NUP54 NUP85 NUPR1 NUPR2 NXN NXPH4 NYNRIN OCEL1 OFD1 OLFM2 OPA3 OR2A7 ORMDL1 OS9 OSCP1 OSGEP OSMR OTC OTUB2 OTUD1 OXER1 OXT P2RX3 PACRGL PADI1 PADI2 PADI4 PAFAH1B3 PAH PAK1IP1 PALM PANK1 PANK2 PANX1 PAQR6 PAQR9 PARVB PAX8 PAXBP1 PBLD PBX3 PCBD1 PCBP4 PCCB PCED1B PCGF3 PCTP PDCD11 PDCD5 PDE1B PDE8B PDE9A PDGFRA PDK3 PDLIM7 PDPR PDXK PDZK1IP1 PECR PER3 PES1 PEX10 PEX13 PEX19 PEX5 PEX6 PFDN1 PFKL PFN2 PGAP6 PGD PGGHG PGM1 PGRMC1 PGRMC2 PGS1 PHC2 PHF10 PHF11 PHLDA2 PHOSPHO2 PHYHD1 PI4K2A PIAS3 PIGN PIGS PIGZ PIK3C2G PIK3R2 PILRA PILRB PIN4 PINK1 PIPOX PIR PITPNC1 PJA1 PJVK PKDCC PKLR PKN1 PKN3 PLA1A PLA2G12B PLA2G2A PLA2G4C PLA2G6 PLAU PLB1 PLCD4 PLEK2 PLEKHB2 PLEKHH1 PLEKHH2 PLEKHM2 PLEKHO2 PLG PLGLB1 PLOD3 PLVAP PLXNA3 PMM1 PMPCA PMS2 PNLDC1 PNMA2 PNMA6A PNPLA4 PNPLA6 PNRC2 POFUT3 POLG POLI POLR1A POLR1C POLR2B POLR2E POLR2J2 POLR2J3 POLR3D POLRMT POM121C POMZP3 PON1 PON3 POPDC2 POU5F1 PPCDC PPDPF PPFIBP1 PPIB PPIE PPIF PPIH PPIL3 PPM1F PPM1M PPP1CB PPP1R12B PPP1R14A PPP1R14B PPP1R1A PPP1R3E PPP2R3C PPP3CC PPP6R1 PRAF2 PRCC PRDM1 PRDX3 PRELID1 PRICKLE2 PRICKLE3 PRIMA1 PRKAR1B PRKCSH PRKCZ PRM1 PRMT6 PRMT7 PROCA1 PROCR PRORP PROZ PRPF4 PRPSAP1 PRPSAP2 PRR12 PRR13 PRR15 PRR4 PRR7 PRRC2B PRRG2 PRSS51 PRSS53 PRUNE2 PSD4 PSEN1 PSMD13 PSMD5 PSMD7 PSMF1 PSMG3 PSMG4 PSPC1 PSPH PSRC1 PTCD3 PTGR2 PTGS1 PTPN12 PTPN14 PTPN3 PTPRS PTS PTTG1IP PTX3 PUDP PUF60 PXK PYGB PYGL PYROXD1 PYROXD2 PZP QPRT QRSL1 QSOX2 QTMAN R3HCC1L RAB11A RAB22A RAB25 RAB2B RAB35 RAB38 RAB3IP RAB6B RABGEF1 RABL2A RAC3 RAD17 RALA RALGAPA1 RALGPS2 RANBP17 RANBP3L RANGAP1 RAP1A RAPGEF3 RAPGEF4 RAPGEF5 RAPGEF6 RARS2 RASD1 RASGRP4 RASSF1 RAVER2 RBBP8 RBFA RBM19 RBM3 RBM43 RBMX RBP4 RBP5 RBSN RCAN3 RCC1 RCC1L RCC2 RCCD1 RDH13 RDH16 RDH5 REEP6 RERG REXO1 RFT1 RGL3 RGPD1 RGPD2 RGPD8 RHBDF2 RHBG RHCE RHEX RHOXF1 RIC3 RIN1 RIT1 RITA1 RMI1 RMI2 RMND5A RNASE4 RNASEH2B RNASEK RNF128 RNF135 RNF181 RNF207 RNF217 RNF24 RNF40 RNF43 RNF5 RNPEP RNPS1 ROBO3 RPA2 RPGRIP1 RPL10A RPL12 RPL13A RPL14 RPL18A RPL19 RPL24 RPL26 RPL26L1 RPL27 RPL27A RPL28 RPL35 RPL36 RPL36AL RPL37 RPL4 RPL5 RPL7 RPL8 RPL9 RPLP0 RPLP2 RPP25 RPS11 RPS12 RPS13 RPS18 RPS2 RPS20 RPS25 RPS26 RPS27A RPS3 RPS3A RPS4X RPS5 RPS6 RPS6KA1 RPS8 RPSA RRAD RRN3 RRP1B RRP7A RSAD1 RSPRY1 RSRP1 RSU1 RTF1 RTF2 RTL8A RTL8C RTP3 RUSF1 RUVBL2 RWDD2B RXFP1 RXRG S100P S1PR2 SACK1D SAFB SAMD1 SAMSN1 SARDH SART1 SAT1 SAXO2 SCAMP5 SCAPER SCCPDH SCD SCGN SCML1 SCML4 SCNM1 SCO1 SDC2 SDF2 SDF2L1 SDHA SEC14L4 SEC14L6 SEC16B SEL1L3 SELE SELENBP1 SELENOO SEMA3F SEMA4G SENP1 SEPSECS SEPTIN4 SEPTIN8 SERHL2 SERPINA12 SERPINA6 SERPINB1 SERPINB8 SERPINC1 SERPIND1 SERPINF1 SERTM2 SETD9 SF3A1 SF3A3 SF3B2 SF3B5 SFI1 SFPQ SFT2D2 SFXN4 SGCA SGTA SH2D5 SH2D6 SH3BGRL SH3GL1 SH3RF3 SHC1 SHC2 SHMT1 SHROOM2 SHTN1 SIAE SIAH1 SIGLEC12 SIGLEC14 SIGLEC5 SIN3A SIRAL2 SIRPB1 SIRPB2 SIRT6 SKIC2 SLA SLAMF8 SLC10A3 SLC12A8 SLC13A2 SLC16A14 SLC17A1 SLC17A3 SLC18B1 SLC22A1 SLC22A10 SLC22A11 SLC22A25 SLC22A3 SLC22A31 SLC22A7 SLC22A9 SLC25A10 SLC25A13 SLC25A19 SLC25A23 SLC25A27 SLC25A41 SLC25A6 SLC26A2 SLC27A2 SLC27A5 SLC29A4 SLC2A11 SLC2A8 SLC31A2 SLC34A1 SLC35B3 SLC35E2B SLC36A1 SLC37A1 SLC37A3 SLC38A3 SLC39A11 SLC39A4 SLC3A2 SLC44A3 SLC46A1 SLC4A1 SLC52A2 SLC5A11 SLC60A2 SLC68A1 SLC6A1 SLC6A13 SLC6A19 SLC6A6 SLC7A1 SLC9A3 SLCO1A2 SLFN12 SLFN5 SLITRK3 SMAD2 SMARCA1 SMARCAL1 SMARCD3 SMC1A SMC6 SMG5 SMIM20 SMIM24 SMIM5 SMLR1 SMN2 SMO SMPDL3A SMTNL1 SNRNP48 SNRNP70 SNRPC SNRPD2 SNTB1 SNX16 SNX19 SNX5 SORBS3 SORT1 SOWAHA SOWAHB SOX5 SOX6 SPAAR SPART SPATA18 SPATA20 SPATA32 SPATC1L SPECC1 SPEF2 SPG21 SPIRE1 SPPL2B SPRING1 SPRN SPRYD4 SPSB2 SPTB SPTLC3 SPTSSA SPTY2D1 SPX SQOR SRC SRD5A3 SRGAP2C SRGAP3 SRPK3 SRR SRRM1 SRSF12 SRXN1 SSBP3 SSR2 ST13 ST14 ST3GAL3 ST3GAL4 ST3GAL5 ST6GALNAC4 ST7 STAC STAM STAT6 STEAP3 STEEP1 STMP1 STPG3 STRADB STRN4 STS STX17 STX1B STX2 STX6 STXBP2 STXBP4 STXBP6 STYX STYXL1 SUGCT SULF1 SULT1A1 SULT1C2 SULT1C4 SULT2A1 SUMF1 SUMO2 SUOX SUPT3H SUPT5H SUSD2 SUSD4 SUV39H2 SVIL SYAP1 SYCE1L SYCE2 SYCE3 SYK SYNGR1 SYNM SYNRG SYPL2 SYT17 SYTL3 SYTL4 SZRD1 TADA1 TAF1B TAF1C TAF3 TAF6 TAFA5 TAGLN TAGLN2 TAMM41 TANC2 TAPBPL TAPT1 TARS2 TAS2R14 TAS2R20 TAS2R4 TAX1BP3 TBC1D2 TBC1D25 TBC1D7 TBCE TBKBP1 TBL1X TBXAS1 TCAIM TCF7L2 TCTN1 TCTN2 TDRD15 TDRD6 TDRKH TEKT5 TENM2 TESC TFR2 TGDS TGOLN2 THNSL2 THOC3 THRSP TIA1 TIGAR TIMM10 TIMM22 TIPE1 TIPIN TJP2 TK2 TLE5 TLN1 TLR2 TM4SF4 TM7SF3 TM9SF1 TMA16 TMBIM4 TMC4 TMC5 TMC6 TMED3 TMED6 TMEM102 TMEM11 TMEM116 TMEM143 TMEM144 TMEM147 TMEM150C TMEM163 TMEM176A TMEM178A TMEM218 TMEM220 TMEM229B TMEM230 TMEM233 TMEM238L TMEM256 TMEM38A TMEM47 TMEM50B TMEM59 TMEM60 TMEM63A TMEM65 TMEM87A TMEM88 TMEM8B TMLHE TMOD3 TMPRSS9 TMT1A TMTC1 TMTC2 TMX3 TNC TNFRSF10A TNFRSF12A TNFRSF1B TNIP2 TNN TNNI1 TNPO1 TNRC6A TOB2 TOGARAM1 TOMM34 TOMM5 TOMM7 TOP1MT TOP3A TOPBP1 TOR1AIP2 TP53I3 TP53RK TPK1 TPM2 TPM3 TPPP TPRA1 TPRG1 TPSB2 TPSD1 TRABD TRABD2A TRAP1 TRAPPC2 TREH TRIM29 TRIM4 TRIM66 TRIM9 TRIP4 TRMT61A TRNAU1AP TRPM7 TRPV3 TSC22D1 TSGA10 TSPAN1 TSPAN10 TSPAN13 TSPAN14 TSPAN31 TSPAN33 TSPAN8 TSPEAR TSPO TSPOAP1 TSPYL2 TSR2 TST TTC12 TTC19 TTC22 TTC3 TTC31 TTC32 TTC38 TTC39A TTC39B TTC4 TTC5 TTC7A TTC8 TTC9 TTLL12 TTLL13 TTLL5 TTLL7 TUB TUBA1B TUBB2B TUT4 TXLNG TXNL4A TXNL4B TYMP TYW1B U2AF1 U2AF1L4 UBA1 UBA52 UBALD2 UBE2J2 UBE2O UBE2Q2 UBE4B UBR4 UBTF UBXN1 UBXN2B UCHL3 UGT2B17 UGT2B4 ULBP2 ULK2 ULK4 UNC50 UPK3B UPK3BL1 UPP2 UPRT UQCC6 UQCRH UROS USF3 USH2A USP13 USP19 USP33 USP43 USP6NL UTP6 UVSSA VAMP4 VARS1 VARS2 VAV1 VEGFD VIL1 VKORC1 VLDLR VMP1 VPS11 VPS28 VPS37C VPS53 VSIG10L VXN WARS1 WASF3 WASHC2A WASHC3 WDFY4 WDR1 WDR13 WDR18 WDR41 WDR45 WDR91 WDSUB1 WFIKKN1 WHAMM WHR1 WHRN WIPI1 WNK1 WWP1 XG XKR9 XPA XPNPEP1 XPNPEP2 XPO6 XPR1 XRN1 XRRA1 XYLB YBEY YBX2 YEATS4 YJEFN3 YKT6 YLPM1 YY1 ZBTB47 ZC3H3 ZCCHC14 ZCCHC17 ZCCHC7 ZDHHC11 ZDHHC11B ZDHHC9 ZEB2 ZFP30 ZFP41 ZFP69 ZFP90 ZFX ZFYVE19 ZFYVE28 ZG16 ZGPAT ZMAT2 ZMYND12 ZNF10 ZNF100 ZNF107 ZNF124 ZNF138 ZNF169 ZNF197 ZNF20 ZNF211 ZNF213 ZNF215 ZNF223 ZNF232 ZNF239 ZNF254 ZNF256 ZNF266 ZNF275 ZNF283 ZNF304 ZNF320 ZNF326 ZNF329 ZNF333 ZNF334 ZNF345 ZNF37A ZNF385B ZNF404 ZNF415 ZNF419 ZNF436 ZNF438 ZNF446 ZNF493 ZNF511 ZNF514 ZNF528 ZNF550 ZNF558 ZNF559 ZNF564 ZNF565 ZNF582 ZNF584 ZNF586 ZNF589 ZNF600 ZNF607 ZNF608 ZNF668 ZNF675 ZNF682 ZNF704 ZNF708 ZNF71 ZNF717 ZNF718 ZNF736 ZNF737 ZNF749 ZNF77 ZNF774 ZNF780A ZNF785 ZNF786 ZNF79 ZNF790 ZNF792 ZNF805 ZNF816 ZNF846 ZNF891 ZNG1A ZNG1E ZNRD2 ZNRF2 ZP3 ZRSR2 ZSCAN20 ZSCAN5A ZSWIM1 ZSWIM6 ZSWIM7 ZUP1 ZYX
